Source: Rummagene, which extracts columns of genes from supplementary tables. Genes are given as human symbols even where the study used another organism, and not in the table's order.

Genes (1761): AATF ABCD3 ABCG2 ABHD15 ABHD17C ABHD3 ABLIM3 ACACA ACADVL ACAP2 ACBD5 ACBD6 ACOXL ACSL1 ACSM3 ACTB ACTMAP ACTN1 ACVR1B ADA ADAM10 ADAM19 ADAMTS15 ADAMTS19 ADAP1 ADGRF4 ADGRG1 ADO ADPGK ADRA1B AEBP2 AFAP1 AFG3L2 AFTPH AGBL5 AGR2 AHCY AHNAK AHNAK2 AIDA AIFM2 AIMP1 AJUBA AK2 AKR1B15 ALCAM ALG2 ALG8 ALKAL2 ALKBH5 ALPK1 ALX1 AMIGO2 AMPD3 ANAPC7 ANGPTL4 ANK3 ANKRA2 ANKRD1 ANKRD12 ANKRD13B ANKRD17 ANKRD18A ANKRD52 ANKRD54 ANP32A ANP32B ANP32E ANTKMT ANTXRL ANXA13 ANXA2R AP1AR AP1G1 AP1S3 AP3M1 AP4S1 APMAP APOLD1 APOOL APP APPBP2 AR AREG ARF3 ARF6 ARHGAP10 ARHGAP12 ARHGAP20 ARHGAP24 ARHGAP29 ARHGEF26 ARHGEF3 ARHGEF7 ARID2 ARID3A ARID5B ARIH1 ARL1 ARL3 ARL4D ARL6IP1 ARMC5 ARMC7 ARMH3 ARRB2 ARRDC3 ARSJ ASAH1 ASAP2 ASCC1 ASIC1 ASIC2 ASPH ASTN2 ASXL1 ATF3 ATF7 ATG10 ATL2 ATOSA ATOSB ATP10A ATP2A3 ATP5MC1 ATP5MK ATP6V0A1 ATP6V1C2 ATP9A ATRN ATXN2 AVPI1 AXL B2M B4GALNT1 B4GALNT2 B4GALT5 B4GALT7 B9D1 BAG1 BAG2 BAHCC1 BANF1 BATF2 BAX BAZ1A BAZ1B BBC3 BCAR3 BCL11B BCL2A1 BCL2L11 BCL2L12 BCL6 BCL7A BEAN1 BFAR BHLHE40 BICRA BID BLNK BLOC1S2 BMAL2 BMF BMP1 BMP2 BMP4 BMPER BMPR1B BMPR2 BMS1 BOLA3 BRCA1 BTBD3 BTBD7 BTN3A3 C10orf95 C12orf43 C17orf58 C19orf12 C19orf73 C1orf174 C2CD3 C3orf52 C5 CABLES1 CACNA1C CADM2 CALCB CALCRL CALD1 CALM2 CALM3 CAMTA2 CAPRIN2 CARD19 CARNMT1 CASZ1 CAV1 CAVIN1 CAVIN2 CBLB CCDC112 CCDC14 CCDC148 CCDC157 CCDC38 CCDC85A CCDC85B CCN2 CCNB2 CCNE1 CCNT2 CCR10 CCT6B CD274 CD2AP CD44 CD46 CD59 CD70 CDA CDC123 CDC27 CDC42BPA CDC42SE2 CDC50B CDC6 CDC73 CDCA3 CDCA4 CDH1 CDH11 CDH17 CDH19 CDH4 CDK1 CDK17 CDK2AP1 CDK6 CDS1 CEBPD CEBPG CELF1 CEMIP CENPA CENPL CENPN CENPV CEP112 CEP20 CEP72 CERT1 CES3 CFAP43 CFD CFL1 CFL2 CGB7 CHCHD2 CHCHD4 CHD2 CHD3 CHD4 CHD9 CHGB CHKA CHL1 CHMP1A CHMP1B CHMP2A CHMP4B CHMP4C CHPF CHUK CIAO2A CIRBP CITED2 CKAP2 CKLF CLCN2 CLDN4 CLEC2B CLHC1 CLIC5 CLIC6 CLINT1 CLIP1 CLIP4 CLTCL1 CMTM3 CMTM6 CMTM8 CNIH3 CNKSR2 CNNM1 CNNM4 CNOT7 COA6 COASY COG2 COG7 COL11A1 COL18A1 COL1A1 COL22A1 COL27A1 COL4A4 COL5A1 COL7A1 COMMD5 COMP COMTD1 COPB2 COPS5 COQ8A COQ8B CORO2B COX16 COX20 COX6B1 COXFA4L3 CP CPEB4 CPLANE1 CPNE8 CPSF6 CRABP1 CREB1 CRIM1 CRK CRLF1 CRY1 CS CSAD CSF3R CSGALNACT1 CSKMT CSNK2A1 CST3 CTC1 CTDNEP1 CTDSP2 CTDSPL CTH CTIF CTNNB1 CTPS1 CTR9 CTSB CTSD CUTC CUX1 CXADR CXCL16 CXCR4 CXXC4 CYBRD1 CYCS CYP26B1 CYP4F11 CYP4V2 CYP51A1 DAB2 DACH1 DAD1 DAPK1 DBP DCAF12 DCAF5 DCAF7 DCBLD1 DCK DCLRE1A DCUN1D2 DDHD1 DDIT3 DDIT4 DDRGK1 DDX42 DDX55 DEDD2 DEPDC1B DERL2 DESI2 DEXI DGLUCY DHRS1 DHRS7 DHX33 DHX34 DIDO1 DIP2B DIXDC1 DKK1 DLAT DLL4 DMPK DMRT3 DNA2 DNAAF2 DNAAF5 DNAH11 DNAJA3 DNAJC10 DNAJC12 DNAJC14 DNAJC27 DNAJC7 DNMBP DNMT3B DOC2B DOCK10 DPH1 DPM2 DPP8 DPY19L3 DPYSL2 DQX1 DRAXIN DRC8 DUSP1 DUSP10 DUSP4 DUSP5 DUSP6 DUT DVL2 E2F2 ECE1 ECH1 ECPAS EDN2 EEF1A2 EEF1AKMT2 EEF1E1 EEF2 EEF2K EEIG1 EEPD1 EFCAB13 EFCAB5 EFNA3 EFNA5 EFR3A EFTUD2 EGFR EGR1 EGR2 EGR3 EHBP1 EID2B EIF2AK1 EIF3H EIF3M EIF4B EIF4EBP1 EIF4G1 EIF4G3 ELF1 ELF2 ELL2 ELMO1 ELOC ELOVL6 ELP1 EMC1 EMC9 EMX1 ENAH ENC1 EPAS1 EPB41L1 EPB41L4A EPC1 EPHA10 EPHA6 EPHB1 EPHB2 EPHX1 EPOP ERBIN ERC2 ERCC8 ERLEC1 ERMP1 ERO1A ERP44 ESAM ESR2 ESRP1 ESYT2 ETS2 ETV2 ETV3 ETV4 EXD1 EXOC6B EXOSC2 EXOSC4 EXTL3 EYA4 EZH1 EZR F2RL1 F3 FA2H FAABTP FAM133B FAM13A FAM149A FAM168A FAM177A1 FAM20A FAM43A FAM89B FAM8A1 FASN FASTKD4 FBN2 FBXO11 FBXO17 FBXO27 FBXO28 FBXO32 FBXO5 FEM1B FERMT1 FGF2 FGFR1 FGL1 FHIP2A FIGN FKBP14 FKBP3 FLNA FLRT2 FLVCR2 FNBP1L FNBP4 FOSL1 FOSL2 FOXA1 FOXA2 FOXP1 FOXS1 FRAS1 FRMD3 FRMD6 FUNDC2 FUT4 FXYD5 FZD8 GADD45B GADD45G GALNT18 GALNT2 GALNT3 GALNT9 GARIN5B GBE1 GCC1 GCGR GCNT2 GCNT3 GDE1 GDF15 GDI2 GFI1 GFM2 GFOD1 GFRA1 GGA3 GGN GLCE GLG1 GLIS3 GLRX3 GLUD1 GLYR1 GMEB2 GNAI1 GNAQ GNG11 GNPAT GOLGA1 GOLGA4 GOLGA5 GOLGB1 GOLPH3 GOLT1A GORASP1 GORASP2 GOSR2 GOT1 GPAA1 GPATCH2 GPBP1 GPC1 GPCPD1 GPD2 GPHN GPN1 GPN3 GPR176 GPRC5C GPX2 GRB10 GRB2 GRB7 GRIN2D GRK5 GSAP GSE1 GSK3A GSK3B GSTP1 GTF2A2 GTF2E2 GTF2I GTF3C4 GTPBP1 GXYLT1 GXYLT2 GYS1 H1-3 H2AC15 H2AC17 H2AC19 H2BC12 H3-3A H3C12 H3C15 H3C2 H3C8 H4C12 H4C2 H4C5 HACD3 HADHA HDAC9 HDIP1 HDLBP HEATR6 HEBP1 HECW1 HELZ HERC4 HERPUD1 HES7 HEXIM1 HEXIM2 HHIPL2 HINT3 HIPK2 HMG20A HMGCS1 HMGXB3 HMX1 HNF4A HNRNPK HNRNPL HNRNPR HNRNPU HNRNPUL2 HOGA1 HOMER1 HOOK3 HOXA5 HOXB7 HOXB9 HOXC11 HOXC13 HOXC4 HOXC9 HOXD11 HP1BP3 HPSE2 HRH1 HRK HS6ST1 HSPA13 HSPA9 HTR1B HTR2B HTRA2 HUWE1 HYCC2 ICAM5 ID4 IDE IDH3B IDH3G IER5 IFFO2 IFNAR2 IFT43 IFT80 IGF1R IGF2 IGF2BP1 IGF2BP2 IGF2BP3 IGF2R IGFBP4 IGFBP7 IGFL2 IGLON5 IHH IKBIP IL11 IL12A IL1A IL1B IL4R INF2 INHBA INSM1 INSM2 INTS2 IQSEC1 IRAK2 IREB2 IRGQ IRX5 ITFG1 ITGA11 ITGA2 ITGA3 ITGA5 ITGA8 ITGAV ITGB4 ITGB8 ITPA ITPRID2 IWS1 JADE2 JAG1 JMJD6 KANK4 KCMF1 KCNAB2 KCNH8 KCNJ16 KCNJ6 KCNK1 KCNK15 KCNK6 KCNK9 KCNMA1 KCNV1 KCTD11 KCTD3 KCTD6 KDELR1 KDM2A KDM5B KHDC4 KIAA1549 KIF18A KIF23 KIF5A KIRREL1 KIRREL3 KISS1R KIT KITLG KLF2 KLF4 KLF6 KLF7 KLHL9 KLK4 KMT5B KPNA6 KRCC1 KRIT1 KRT7 KRT8 KSR2 LAMB1 LAMTOR1 LATS1 LBH LCE3E LDLRAD4 LETM2 LGALS8 LGI2 LGMN LHX4 LHX9 LIMA1 LIN28B LLPH LMAN2 LMF1 LMNA LMO7 LMTK2 LONP1 LONP2 LONRF3 LOXL2 LPAR5 LPCAT2 LRFN4 LRP1 LRP11 LRP1B LRP2 LRP5 LRPPRC LRR1 LRRC27 LRRC41 LRRC59 LRRC8D LRRCC1 LRTOMT LSR LTBP3 LTBP4 LUC7L2 LURAP1L LYN LYRM1 M6PR MAF MAFG MAGEF1 MAL MAL2 MALL MAML2 MAP1B MAP2K6 MAP3K10 MAP3K11 MAP3K3 MAP3K8 MAP3K9 MAPKAPK5 MAPRE2 MAPRE3 MARCKS MAT2B MATR3 MAVS MB MBD3 MBOAT1 MBOAT2 MBP MBTD1 MBTPS2 MCM5 MCRIP1 MCRS1 MDGA1 MDM2 ME1 MED12L MED20 MEF2D MEGF11 MEMO1 MEOX2 METRN METRNL METTL3 METTL4 MFGE8 MGLL MGME1 MGST3 MICAL2 MICOS10 MID1IP1 MIDEAS MIDN MIER1 MIF4GD MINAR1 MITF MKNK2 MKX MLEC MLLT3 MLXIP MMADHC MMP15 MMP2 MMP28 MNX1 MOB1A MOGS MORC4 MORF4L2 MPC2 MPP3 MPRIP MRM1 MRPL12 MRPL21 MRPL22 MRPL24 MRPL43 MRPL46 MRPL51 MRPL53 MRPS16 MRPS5 MRRF MSANTD3 MSL1 MSL2 MSN MSX2 MT1X MTAP MTERF4 MTFP1 MTIF2 MTPAP MTSS2 MUC1 MUS81 MXD1 MXD3 MXI1 MYBL2 MYBPC2 MYEF2 MYH9 MYL12A MYL6 MYOCD MYOF N4BP2L2 N4BP3 NAA20 NAA25 NACA NACC2 NALF1 NANP NAPB NARF NARS2 NAV2 NBEA NCBP1 NCKAP1 NCKAP5 NCOA3 NCOA7 NCOR1 NDE1 NDEL1 NDUFAB1 NECAB1 NEDD4 NEDD8 NEDD9 NEFL NEIL3 NEK6 NEK9 NEMF NEURL4 NF1 NFATC4 NFE2L3 NFIB NIBAN2 NINJ1 NIPAL4 NKAIN3 NKX2-2 NKX2-8 NLE1 NME3 NOB1 NOL10 NOL3 NOL6 NOP56 NOP58 NOVA1 NOVA2 NPAS1 NPAS2 NPB NPC2 NPTX1 NPY NPY2R NR0B1 NR1H3 NR2C2 NR2F1 NR2F2 NR2F6 NR3C1 NR4A2 NR4A3 NR5A2 NR6A1 NREP NRG1 NRIP1 NRN1 NRP2 NRSN2 NRXN2 NRXN3 NSD1 NSD3 NSMAF NSMCE1 NSUN2 NT5C3A NT5E NTN4 NUAK1 NUCLEOLIN NUDC NUDCD1 NUDCD2 NUDT6 NUP35 NUP85 NUPR1 NVL NXT1 OPN3 OR4D1 ORAI3 ORC1 OSBPL9 OSER1 OSGIN1 OSGIN2 OSR2 OVOL2 P2RY2 P2RY6 P3H4 P4HA3 PA2G4 PABPC1L PABPN1 PACS1 PACSIN2 PAK1 PAK4 PALD1 PALLD PALM2AKAP2 PALS1 PANK3 PANX1 PAPLN PARD3B PARM1 PARP1 PARP8 PBX1 PCBD1 PCBP1 PCDH1 PCDH10 PCDH7 PCDH9 PCGF1 PCGF2 PCM1 PCNP PDCD2L PDCD6 PDCD6IP PDE11A PDE3A PDE4C PDE4D PDE4DIP PDE7B PDE8A PDF PDGFB PDGFD PDK2 PDK4 PDLIM5 PDLIM7 PDRG1 PELI3 PER1 PES1 PEX13 PFKFB3 PGAP4 PGGT1B PGM2L1 PHACTR2 PHB2 PHETA1 PHF12 PHF21A PHF21B PHF23 PHLDA1 PHLDB1 PHYHIPL PHYKPL PIGF PIGS PIK3IP1 PIM3 PIP4K2B PITX1 PKD2L2 PKP2 PLAAT3 PLAU PLCL2 PLCXD2 PLD1 PLD6 PLEC PLEK2 PLEKHH2 PLIN2 PLK1 PLXND1 PM20D2 PMEPA1 PNKD PNMA2 PNN PODXL POFUT3 POLA2 POLD1 POLR3E POP4 POU3F3 PPARD PPARGC1A PPARGC1B PPAT PPFIBP2 PPIB PPIC PPM1D PPM1G PPP1CB PPP1R12C PPP1R14A PPP1R14C PPP1R21 PPP1R3B PPP1R9B PPP2R2B PPP2R3C PPP3R1 PPP4R3B PPP6C PRADC1 PRC1 PRDM1 PRDM6 PRDX1 PRDX6 PREB PREPL PRICKLE2 PRKAG2 PRKCA PRKD2 PRMT1 PRPF38B PRPF40A PRR12 PRR15 PRR19 PRRX1 PRRX2 PRSS23 PSEN2 PSMA1 PSMA6 PSMA7 PSMB1 PSMB2 PSMB3 PSMC5 PSMD3 PSMD7 PSMD8 PSME1 PSME2 PSME3 PSMF1 PTAR1 PTCH1 PTEN PTGES3 PTHLH PTK2 PTK2B PTMA PTP4A1 PTPN12 PTPN14 PTPN4 PTPRD PTPRH PTPRK PTPRN PTTG1IP PTX3 PUDP PUF60 PUM3 PVR PXDN PXN PXYLP1 PYCR1 R3HDM4 RAB10 RAB11A RAB14 RAB35 RAB37 RAB4A RAB6A RAB8B RABGAP1 RABGEF1 RAC1 RAC3 RAD17 RAD23B RAI14 RALA RALGAPA1 RANBP3 RAP2B RARA RARB RASGRF2 RASGRP1 RASGRP3 RASSF10 RASSF3 RBBP6 RBCK1 RBKS RBM14 RBM17 RBM20 RBM26 RBM39 RBM47 RBPMS RCCD1 RCOR1 RDX RETSAT RFFL RFX2 RFX3 RFX4 RFX7 RGL3 RGMB RGS10 RGS17 RGS2 RGS20 RGS3 RHCG RHEB RHOU RIC1 RIN3 RMDN2 RMP64 RNASEK RND1 RND3 RNF139 RNF150 RNF157 RNF2 RNF43 ROCK2 RPF2 RPL13 RPL27A RPL36AL RPL39 RPL41 RPL6 RPN2 RPP25 RPP38 RPS10 RPS12 RPS19 RPS21 RPS24 RPS27L RPS5 RPS6KA3 RPSA RRAS RSBN1L RSF1 RSPO2 RSPO3 RSRC2 RTKN2 RTN4 RTTN RUSC1 S100A16 SACK1D SACK1G SACM1L SACS SAMD4A SAMD5 SAMD9 SART3 SCAF1 SCAF11 SCAND1 SCFD1 SCFD2 SCN9A SDAD1 SDC1 SDC4 SDR16C5 SEC11A SEC13 SEC14L2 SEC63 SECTM1 SELENBP1 SELENOI SELENOT SELENOV SEMA3C SEMA6A SEMA7A SEPHS2 SERP1 SERPINE1 SERPINE2 SERTAD1 SERTAD2 SERTAD3 SF3B1 SF3B5 SFMBT2 SFT2D2 SFXN5 SGK1 SGK2 SGPP2 SH2D4A SH3BP4 SH3KBP1 SHC1 SHISA3 SHISAL2B SHOC2 SIM2 SIRPA SIRT2 SIX1 SIX3 SIX4 SKA2 SKIDA1 SKIL SLC12A4 SLC16A2 SLC16A3 SLC1A2 SLC1A4 SLC1A5 SLC22A5 SLC25A10 SLC25A37 SLC25A38 SLC27A2 SLC29A4 SLC2A12 SLC2A13 SLC2A4 SLC30A5 SLC35B4 SLC35F6 SLC38A1 SLC38A10 SLC39A6 SLC43A1 SLC4A1AP SLC7A11 SLC7A2 SLC8A2 SLC9A8 SLCO1B3 SLIT3 SLK SLN SLTM SMAD6 SMAD7 SMC6 SMCHD1 SMG5 SMG7 SNAI1 SNAI2 SNAP25 SNAP47 SNRPA1 SNRPB SNRPD2 SNRPG SNTB1 SNX11 SNX27 SOAT1 SOCS2 SOS1 SOX13 SOX2 SOX21 SOX5 SP9 SPAG9 SPART SPATA6L SPOCK1 SPPL2A SPRED2 SPRY1 SPSB1 SPX SQLE SRC SRGAP1 SRP54 SRP9 SRPK2 SRRM1 SRSF7 SSBP3 SSRP1 ST3GAL1 ST3GAL6 ST8SIA4 STAG1 STAT3 STAT6 STAU1 STC1 STC2 STEAP1 STK16 STK24 STK32A STK35 STK38L STK40 STMP1 STOM STRA6 STT3B STX6 SUCLG1 SUCLG2 SUCNR1 SUMO1 SUN1 SUSD2 SUV39H2 SVEP1 SYBU SYNGR2 SYT13 SYVN1 TACC1 TADA1 TAFA2 TAFA5 TAGLN2 TAOK3 TARS3 TATDN2 TBC1D10A TBC1D2 TBC1D20 TBC1D31 TBC1D5 TBCA TBCB TBL1XR1 TBX3 TBXAS1 TBXT TCEAL1 TCF7L1 TCF7L2 TCIM TCP11L2 TDG TEAD2 TENM4 TENT5A TEX10 TFAP2A TFDP2 TFEB TGFA TGFB2 TGFBI TGFBR1 TGFBR2 TGFBR3 TGM2 TGS1 THAP10 THAP5 THAP9 THRA THSD7A TIA1 TICRR TIGD2 TIMCC TIMP2 TIMP3 TIPARP TLCD1 TLCD2 TLE3 TM4SF1 TM4SF18 TM4SF19 TM6SF1 TM7SF2 TM7SF3 TM9SF1 TM9SF3 TM9SF4 TMBIM6 TMC5 TMCC1 TMED10 TMED2 TMED3 TMEM100 TMEM116 TMEM127 TMEM138 TMEM145 TMEM200B TMEM214 TMEM243 TMEM263 TMEM41B TMEM60 TMEM88 TMEM92 TNFAIP8 TNFRSF10A TNFRSF11B TNFRSF21 TNFSF10 TNKS TNRC18 TNS3 TNS4 TOB1 TOB2 TOM1L1 TOP3A TOPORS TOX3 TP53RK TP63 TPD52L2 TPM1 TPM2 TPR TPRA1 TPX2 TRA2A TRAM1 TRAPPC6B TRIB3 TRIM25 TRIM52 TRIM56 TRIM59 TRIM9 TRIO TRIP12 TRPM7 TSC22D2 TSN TSNAX TSPAN15 TSPAN2 TSR1 TSSC4 TSSK6 TTC7A TTI1 TTI2 TTLL12 TUBG1 TUFT1 TXNDC17 UBALD1 UBE2D3 UBE2E1 UBE2G2 UBE2H UBE2M UBE2O UBE2S UBLCP1 UBQLN4 UBR5 UBTF UBXN4 UCKL1 UCP2 UGCG UGP2 UHMK1 ULK2 UNC45A UNC5CL UNC5D UNK UPF2 UQCC3 UQCRQ USH1C USP1 USP15 USP25 USP31 USP32 USP36 USP43 USP9X USPL1 UTP6 UVRAG VASP VAT1 VAV3 VAX2 VEGFA VEGFC VEZF1 VEZT VIM VIPAS39 VLDLR VSIG10L VSIR VSTM4 VWA1 VWA5A WARS1 WASL WDR12 WDR43 WDR59 WDR5B WNK1 WNT7A WNT9A WRAP53 WTIP WWC1 XPO1 XPOT XRCC3 XRRA1 XYLT1 YAP1 YLPM1 YWHAE YWHAQ YWHAZ ZBTB10 ZBTB25 ZBTB38 ZBTB45 ZBTB5 ZBTB7A ZC3H4 ZC3HAV1 ZFC3H1 ZFHX3 ZFP3 ZFP30 ZFP36L1 ZFP82 ZMAT3 ZMYND11 ZNF12 ZNF181 ZNF2 ZNF224 ZNF233 ZNF251 ZNF260 ZNF263 ZNF282 ZNF284 ZNF331 ZNF337 ZNF395 ZNF416 ZNF462 ZNF507 ZNF512 ZNF513 ZNF518A ZNF526 ZNF543 ZNF544 ZNF550 ZNF566 ZNF606 ZNF655 ZNF671 ZNF692 ZNF7 ZNF703 ZNF75A ZNF770 ZNF780B ZNF792 ZZEF1
Column: pone.0064954.s008.xls-DHMGs_list-Lists_of_DHMGs_reciprocally_regulated_by_sorafenib_during_EMT
Caption: Genomes pathway enrichment analysis was performed [15]. DHMGs and enriched pathways are summarized in **Dataset S1**  DHMGs reciprocally regulated by sorafenib during EMT and KEGG Pathway Enrichment Analysis. The file contains the lists of DHMGs including H3K4me3, H3K9ac, H3K9me3 and H3K27me3 that are reciprocally regulated by sorafenib during EMT, and KEGG Pathway Enrichment Analysis of these DHMGs.(XLS)  Click here for additional data file

Genes (1303): ABCC2 ABCC3 ABHD17C ABHD2 ABL2 ABLIM1 ACAP3 ACKR3 ACP6 ACSS1 ACTB ACTBL2 ACTR6 ACY1 ADAMTS12 ADGRG1 ADGRL2 ADIPOR1 ADORA2B ADSS1 AFAP1L2 AGAP1 AGPAT5 AGR2 AGTPBP1 AGTRAP AJUBA AKR1B15 ALCAM ALDH1A1 ALDH2 ALDH3A1 ALDH3A2 ALDH3B1 ALDOA ALKBH8 ALOX5AP AMBP AMD1 AMT AMTN ANG ANGPT1 ANGPTL4 ANK3 ANKMY2 ANKRD12 ANKRD13B ANKRD18B ANKRD28 ANKRD33B ANKUB1 ANO5 ANP32A ANXA1 ANXA2R AP4S1 APOC1 APOLD1 AR ARAP1 ARHGAP30 ARHGDIA ARHGEF17 ARHGEF2 ARHGEF28 ARID1A ARID5B ARL15 ARLN ARMC5 ARMC7 ARPP19 ARRB1 ARSB ART4 ARX ASPH ASPM ATF1 ATF3 ATF6 ATF7 ATG16L2 ATG7 ATL2 ATN1 ATOSA ATOSB ATP1B1 ATP2A2 ATP5F1A ATP6V0A1 ATPSCKMT B3GNT3 B4GALNT1 B4GALT1 BAG1 BAG2 BAHCC1 BAHD1 BAIAP2L1 BAIAP2L2 BAZ2A BBS10 BBX BCAP29 BCAP31 BCAS3 BCAT1 BCL2A1 BCL2L12 BCL7A BCO1 BEND3 BEST3 BHLHE40 BICC1 BIRC3 BLCAP BLOC1S2 BMAL2 BMERB1 BMP4 BMPR1B BNC1 BNC2 BNIP3 BRD1 BRWD3 BSG BTBD2 BTN3A3 BTRC C1QTNF1 C1orf174 C22orf15 C2CD2 C3orf52 C5 C6orf141 CA11 CA12 CA2 CABLES1 CABLES2 CACUL1 CALD1 CAMK2D CAMK2N1 CAPRIN1 CAPRIN2 CARD19 CASP9 CATIP CAVIN2 CBLN3 CBR3 CBX4 CBX5 CBX6 CCDC163 CCDC33 CCDC78 CCDC85B CCDC9B CCER1 CCL2 CCNE2 CCNJL CCNP CD160 CD38 CD44 CD59 CDC123 CDC25A CDC25B CDC42BPG CDC42SE2 CDC7 CDCA7 CDCA7L CDH1 CDH11 CDH19 CDK13 CDKN1B CDKN2C CDKN3 CDT1 CEACAM1 CEBPB CEBPD CEBPG CELA3B CELSR3 CENPV CEP164 CFD CFLAR CGB1 CGB5 CGB8 CHAD CHCHD10 CHCHD4 CHD2 CHPF CHTF8 CITED2 CKAP2 CKB CKS2 CLCF1 CLCN3 CLDN1 CLDN16 CLDN7 CLEC2B CLGN CLIP4 CMAS CNIH4 CNKSR3 CNNM1 CNTN1 COA6 COL1A1 COL22A1 COL7A1 COMT COMTD1 COP1 COPS5 COQ8A CORO1C COX14 COX20 CPEB3 CPEB4 CPLX2 CPOX CRACR2B CRCT1 CREB5 CRELD1 CRH CRIP1 CRIP3 CRLS1 CROCC CRTAP CRY1 CRYBG2 CSF1 CSGALNACT1 CSRNP3 CSRP1 CTBP2 CTDSP2 CTH CTIF CTNNA1 CTNNB1 CTNND1 CTSB CTSD CUEDC1 CUX1 CXADR CXCL2 CXXC5 CYC1 CYFIP1 CYP1A1 CYP1B1 CYP26A1 CYP26B1 CYP2R1 CYP2S1 CYP4F3 DACT1 DALRD3 DAPK1 DBNDD2 DBP DCAF12 DDI2 DDN DDX6 DEPDC1 DEPP1 DERA DGKD DGLUCY DHFR2 DHRS2 DIAPH2 DICER1 DIS3L DNAH11 DNAI4 DNAJB1 DNAJC10 DNAJC12 DNAJC5 DNAJC5B DNMT3B DOCK5 DOK1 DOK7 DOT1L DPP7 DPYSL2 DRC10 DRC8 DSTN DUSP19 DUSP4 DUSP5 DUSP6 DUSP8 DYNC1H1 DYNLT4 E2F1 EBF1 EDN2 EEF2 EEF2K EEIG1 EFNA5 EFNB1 EGR3 EHF EID3 EIF3M EIF4G1 EIF5 ELANE ELMO1 ENKUR EPB41 EPB41L1 EPHX1 EPS8L2 ERBB3 ERBIN ERLIN1 ESRRA ETFA ETNK1 ETV2 EVA1C EVC2 EXOC3L4 EXT1 EXTL2 EYA4 F2 F3 FA2H FAAP20 FABP5 FADS2 FAM120A FAM120C FAM131A FAM135A FAM149A FAM151B FAM161A FAM168A FAM178B FAM20B FAM20C FAM3A FAM43A FASN FASTK FASTKD5 FAT4 FBLIM1 FBXL18 FCRLB FDFT1 FDXR FGF1 FGF11 FGFRL1 FHIP2A FILIP1 FKBP5 FLNC FLOT2 FLRT2 FMNL1 FN1 FOS FOXA2 FOXK1 FOXL2 FOXP1 FRAS1 FRAT2 FRK FSBP FTH1 FURIN FUT1 FXYD1 FZD1 FZD2 FZR1 G6PD GAL GALM GALNT14 GAREM1 GART GAS6 GATA2 GATA4 GBE1 GBP2 GCFC2 GCNT2 GDE1 GDF15 GFI1 GFOD1 GFPT1 GJD3 GLIPR1 GLIS3 GLUL GNAQ GNPDA1 GOLGA3 GOSR2 GOT2 GPATCH1 GPBP1L1 GPC1 GPCPD1 GPD2 GPR108 GPR132 GPR17 GPR20 GPRASP2 GPRC5C GPRIN2 GRB10 GRB2 GRB7 GSDMD GSE1 GSK3A GSN GTF3A GULP1 H2AC15 H2AC16 H2AC17 H2AX H2BC11 H2BC13 H2BC18 H3C11 H3C2 H3C8 HADHA HBQ1 HDGF HEMK2 HES7 HGD HIBADH HIPK3 HIVEP2 HKDC1 HM13 HMGA1 HMOX1 HNF1A HNRNPA0 HNRNPF HNRNPK HOXA10 HOXA7 HOXB2 HOXB6 HOXB7 HOXC4 HOXC5 HOXC6 HOXD11 HPSE HRCT1 HS3ST3B1 HSD17B11 HSD17B14 HSP90AB1 HSPA4L HSPA5 HSPB3 HSPD1 HTR1D HTR2B HUWE1 HYAL1 ICAM5 ID2 IDE IDH1 IER5L IFFO2 IFIT2 IGF2 IGF2BP1 IGFBP1 IGFBP3 IKBKE IL11 IL15 IL18 IL1A IL27 IL32 IL4R IL6R IL7 ILF2 IMPA2 INF2 INHBB INKA2 INPP5F INSYN1 INSYN2B INTS13 IPMK IQGAP3 IRAK2 IRF2BP2 ISG20 ITFG1 ITGAE ITGAV ITGB1 ITPRID2 IVL JADE2 JAK1 JARID2 JCAD JMY JUP KANSL3 KAT6B KAZALD1 KCNAB2 KCNH8 KCNJ15 KCNJ18 KCNJ3 KCNJ4 KCNK3 KCNK9 KCNV1 KCTD1 KCTD20 KCTD9 KDM2B KDM7A KIAA0319 KIAA0930 KIF11 KIF21A KIFC3 KITLG KLF10 KLF5 KLHDC7A KLHDC7B KLHL24 KLHL28 KLHL36 KLHL4 KLHL5 KLK10 KRT3 KRT6A KRT79 KRT8 LAMA5 LAMB1 LAMB3 LAMC3 LAPTM5 LARP4 LARP6 LASP1 LCE3A LCE3B LCE3D LCE3E LCE5A LCN12 LCN2 LDLR LFNG LGALS8 LGR4 LHFPL6 LHX1 LHX4 LIMCH1 LIMD1 LIMD2 LIMK2 LIN28B LIPH LITAF LMNA LMNTD2 LMO7 LMTK2 LONP1 LONRF3 LPAR5 LRP10 LRP3 LRP4 LRP5 LRRC27 LRRC41 LRRK2 LSS LY75 LY75-CD302 LYPD1 LYSMD2 LZTS2 MACROD1 MAF MAFG MAN1A2 MANSC1 MAP3K10 MAP3K12 MAP4K3 MAP4K5 MAPK12 MAPK6 MAPRE2 MAPRE3 MAT2B MATCAP1 MB21D2 MBD3 MBLAC2 MBOAT2 MCM2 MCM5 MCRIP1 MCRIP2 MCU ME1 MED15 MED6 MEGF11 MEIOB MEIS3 MESP1 MFF MGST2 MIA2 MICU1 MID1 MID1IP1 MIDEAS MITF MIX23 MKKS MKLN1 MMP28 MNT MOCOS MORC3 MPC1 MPC2 MPPE1 MREG MRGBP MROH1 MRPL15 MRPS23 MRPS30 MT1F MTA1 MTAP MTCL2 MTCL3 MTDH MTFR1 MTMR4 MTPAP MTSS2 MTUS1 MUC1 MXI1 MYADM MYCBP2 MYCL MYCN MYH10 MYL12B MYOCD MYRF N4BP2 N4BP2L1 NAA20 NABP1 NADK NAF1 NALCN NBR1 NCOA2 NCOA7 NDRG2 NEDD9 NEK6 NEK7 NFE2 NFE2L1 NFE2L2 NFIA NFKBID NFU1 NGEF NHERF2 NHSL2 NIBAN1 NICN1 NKD1 NKX2-5 NLRP6 NNMT NOL6 NPDC1 NPTN NR1H3 NR2F1 NR2F2 NR4A2 NR4A3 NRARP NRG1 NRG2 NRIP1 NRP1 NSD3 NT5C2 NT5C3A NTRK1 NUDT18 NUDT19 NUDT6 NUP210 NUPR1 OAS1 OAZ1 OCIAD2 OPA3 ORC1 OSGIN1 OSGIN2 OSMR OVOL2 P2RY6 P3H3 P4HA3 P4HTM PAAF1 PABPC1L PAGR1 PALD1 PALLD PALM2AKAP2 PANK1 PAPLN PARD3B PATZ1 PC PCDHAC1 PCLAF PCLO PCOLCE2 PDCD1LG2 PDE10A PDE11A PDE3A PDE4B PDE4D PDE7A PDE8A PDGFC PDK4 PDLIM2 PDLIM5 PEA15 PEBP1 PECR PFKP PGM2 PGPEP1 PGS1 PHACTR2 PHF11 PHF12 PHF21A PHF23 PHKA1 PHLDB2 PICALM PIEZO1 PIK3IP1 PIKFYVE PIM3 PIP5KL1 PITX1 PKD2L2 PKDCC PKN1 PKP3 PLA2G4A PLA2G4C PLA2G6 PLAAT3 PLAC8 PLCD3 PLD1 PLD6 PLEC PLEKHG6 PLK1 PLPP3 PLPPR3 PLS1 PLSCR1 PLXNB2 PM20D2 PMEL PMEPA1 PMP22 PNPLA7 POF1B POLRMT POPDC3 PPARG PPFIBP2 PPIF PPP1CC PPP1R15A PPP1R15B PPP2R1B PPP2R2A PPP4R3A PPP4R3B PRC1 PRDM1 PREB PRICKLE2 PRKAG1 PRKCG PRMT3 PRR5 PRR7 PRSS56 PRTG PSCA PSD PSG4 PSMD11 PSMD2 PTCH1 PTGES PTGR3 PTMA PTMS PTP4A1 PTP4A2 PTPRH PVALEF PWWP2B PXDN PYCARD R3HDML RAB10 RAB11FIP2 RAB20 RAB26 RAB32 RAB33A RAB35 RAB37 RAB5A RAB5IF RABGGTB RAC2 RAC3 RAD17 RAD54B RAET1E RAI1 RAI14 RAPGEF1 RAPGEF5 RARA RASAL1 RASEF RASGRP1 RASGRP2 RASGRP3 RASSF3 RBBP6 RBL2 RBM27 RBM33 RBM47 RBMS2 RBPMS RCAN1 RCC1 RCC2 RCCD1 RCOR2 RDX RET RFFL RFX3 RFX7 RGMB RGS3 RHCG RHEB RHOB RHOBTB1 RHOU RICTOR RIN3 RINL RIPOR3 RMDN2 RNASEH2B RND1 RNF103 RNF145 RNF19A RNF220 ROBO4 RORC RPL13 RPL14 RPL18A RPL22L1 RPL23A RPL26 RPL7 RPRD2 RPS12 RPS15A RPS16 RPS4X RPS6KA1 RPS8 RPS9 RRAD RRM2 RTN4 RTN4RL2 RXFP4 S100A16 S100P S100PBP SART3 SBNO2 SCARA3 SCIN SCNN1A SDC4 SDCBP2 SDF2L1 SEC14L2 SEC16A SECISBP2 SECTM1 SEMA3A SEMA3C SEMA7A SEPHS1 SERPINB1 SERPINE1 SET SFT2D2 SFT2D3 SFXN4 SGCA SGK2 SH2B2 SH2D4A SH2D5 SH2D6 SH3BP2 SH3GLB1 SHC1 SHQ1 SHTN1 SIAH1 SIDT1 SIN3A SIRPA SIX4 SIX5 SKIDA1 SKIL SKP1 SLC12A7 SLC16A3 SLC16A5 SLC16A6 SLC16A7 SLC16A9 SLC18B1 SLC19A1 SLC19A2 SLC1A4 SLC1A5 SLC20A2 SLC22A5 SLC23A1 SLC25A10 SLC25A22 SLC25A38 SLC25A42 SLC25A45 SLC26A1 SLC26A2 SLC27A2 SLC29A1 SLC29A2 SLC2A11 SLC2A13 SLC2A4 SLC30A3 SLC35D4 SLC35F2 SLC38A1 SLC41A2 SLC43A1 SLC45A4 SLC48A1 SLC4A2 SLC4A7 SLC67A1 SLC75A1 SLC7A1 SLC7A7 SLC9A8 SLC9B2 SLCO4A1 SLN SLTM SMAD2 SMAD3 SMAD6 SMAD7 SMARCC2 SMARCD3 SMIM7 SMO SMOC1 SMTN SNAI2 SNAP25 SNAPC3 SNTB1 SOCS5 SORBS3 SOS1 SOS2 SOX7 SP140L SP9 SPATA2 SPATA22 SPATS2L SPECC1 SPMIP3 SPR SPRED2 SPRY1 SPTLC2 SPTSSB SPX SQSTM1 SRC SRM SRP54 SRPK1 SRSF7 SSBP3 SSH1 SSH3 SSR3 ST13 ST6GALNAC1 ST6GALNAC2 ST6GALNAC4 ST8SIA4 STAG1 STAG2 STC2 STK17A STK3 STK32B STOM STPG1 STRA6 STXBP5 SUCNR1 SULT1A1 SUMF2 SUSD1 SYNCRIP SYNPO SYT6 SYTL1 TAB2 TAF15 TAF1D TAF5L TAFA5 TAGLN TAOK3 TAS2R14 TBC1D1 TBC1D14 TBC1D9 TBX1 TC2N TCEA1 TCF21 TCIM TESC TFAP2C TFAP4 TFDP2 TGFB2 TGFBI TGIF1 TGM2 THAP5 THAP9 THBS1 THSD7A TIMM22 TK2 TLCD2 TLE2 TLK1 TLL1 TM2D2 TM4SF18 TM4SF20 TM7SF2 TMEM106B TMEM131L TMEM132A TMEM147 TMEM156 TMEM165 TMEM185A TMEM190 TMEM205 TMEM259 TMEM63C TNC TNFAIP6 TNFAIP8 TNFRSF12A TNFSF15 TNIP1 TNRC18 TNS2 TNS3 TOB1 TOB2 TOP2A TOR3A TOX3 TP63 TPM2 TPRA1 TRABD2A TRAF3IP2 TRAF4 TRAPPC1 TRAPPC3 TRIB2 TRIB3 TRIM25 TRIM55 TRIM6 TRIM7 TRIO TRMT11 TSKU TSPAN4 TTLL3 TTYH3 TUBB4A TUFT1 TWIST2 TYSND1 UACA UBE2Q1 UBE2V1 UCHL1 UGDH UGT1A6 UGT1A9 ULK2 UNKL UQCC3 URB1 USP2 USP31 USP36 USP53 UTY VAMP2 VASN VCPIP1 VDAC1 VDAC3 VGLL4 VSTM4 VTN VWA5B2 WFDC2 WNK1 WNT5A WNT5B WNT6 WNT7A WNT7B WWP1 XBP1 YBX2 ZBED5 ZBTB35 ZBTB47 ZBTB7B ZC2HC1C ZC3HAV1 ZC3HAV1L ZCCHC2 ZFAND5 ZFP36L2 ZFX ZFYVE1 ZHX2 ZIC2 ZIC5 ZKSCAN8 ZMAT3 ZNF114 ZNF195 ZNF212 ZNF219 ZNF267 ZNF276 ZNF284 ZNF292 ZNF319 ZNF34 ZNF341 ZNF467 ZNF48 ZNF484 ZNF516 ZNF569 ZNF580 ZNF613 ZNF618 ZNF655 ZNF697 ZNF703 ZNF746 ZNF771
Column: pone.0064954.s008.xls-DHMGs_list-Unnamed_3

Genes (309): A2ML1 ABCA5 ACRBP ACSM1 ACTMAP ADAMTS7 ADGRG6 AKR1C8 AMN1 ANAPC4 ANHX ANP32D AP2B1 APH1B ARHGAP19 ARPC3 ARSD ASB3 ASB8 ATAD2B ATF3 BMERB1 BZW1 C12orf76 C19orf18 C20orf141 C4BPB C4orf51 CABP5 CALM2 CAMSAP1 CCDC14 CCDC149 CCDC166 CCDC71L CD6 CDH4 CDYL CEACAM8 CFAP73 CHD2 CHFR CHRAC1 CMIP CP CPA4 CRELD1 CSNK2A1 CYP2C18 DACT2 DDX24 DHCR7 DHX29 DICER1 DNAAF5 DNAJC1 EGR1 EHBP1 EID2B EID3 ELFN1 ELSPBP1 EMP3 EMSY EPDR1 ERV3-1 ERVV-1 ERVV-2 FABP6 FAM181A FBXO3 FGF1 FKTN GALNTL5 GBE1 GNA12 HCFC1 HNRNPF HNRNPL HNRNPUL1 IFNB1 IFTAP IKZF3 IL36RN ITGAV ITPA JUNB KDM3A KGD4 KIF3B KLHL25 KLHL3 KPNA7 KRT2 KRTAP20-1 KRTAP4-12 LACTB LAT LCE3E LGALSL LRRD1 LSM14A LTBP4 MANBAL MAP10 MBOAT4 MGAT4A MID1 MKRN3 MOB1A MYO10 MYO19 MYO1B NAA50 NBPF1 NDC1 NOS3 NQO1 NR1H4 NRBF2 NUP85 OR2AT4 OR2T1 OR4F6 OR4K2 OR4K5 OR5AK2 ORC2 PAK5 PARP12 PCDHA3 PCDHA6 PCDHB13 PCDHB2 PCDHGA8 PCDHGB3 PCDHGB6 PCGF1 PDE4DIP PDE6H PDE8A PHOSPHO1 PLEKHA5 POLE4 PPP1R13L PRODH2 PROSER3 PRPF3 PRSS3 PRSS38 PSG9 PSMB7 PSMD14 PTGR1 PTPRQ PUM2 PUS1 RAB1A RABAC1 RDH14 RDX RFX3 RIMS4 RNASEL RND3 RNF4 RPF2 RPS19 RPS29 RPSA2 SAMD13 SCAF1 SCRN1 SDCBP2 SELENOS SERTAD1 SFSWAP SH3YL1 SIRPD SLC13A5 SLC25A35 SLC2A9 SLC35C1 SLC6A13 SLC9A4 SLFN11 SMIM8 SPDEF SPHK2 SPMIP4 SPX ST6GALNAC6 SYTL2 TAF7 TAX1BP3 TBC1D30 TDRD7 TEX22 TFEC TGIF2 THEM4 THUMPD2 TIMD4 TM2D3 TMC2 TMEM266 TMEM39A TNK1 TPM1 TRIM44 TRPC1 TRPM6 TSKS TSKU UBB UBC UBE3A UGDH UGT1A10 UGT1A4 UGT1A6 UGT1A8 UQCC3 URI1 USP29 VN1R1 WFDC8 YTHDC2 ZFP69B ZFP82 ZIK1 ZIM3 ZMYM6 ZNF12 ZNF135 ZNF141 ZNF16 ZNF160 ZNF18 ZNF180 ZNF211 ZNF214 ZNF221 ZNF227 ZNF229 ZNF235 ZNF239 ZNF248 ZNF251 ZNF263 ZNF264 ZNF266 ZNF268 ZNF30 ZNF300 ZNF320 ZNF324B ZNF329 ZNF331 ZNF415 ZNF417 ZNF418 ZNF426 ZNF43 ZNF45 ZNF460 ZNF479 ZNF492 ZNF506 ZNF512 ZNF518A ZNF527 ZNF529 ZNF548 ZNF550 ZNF551 ZNF562 ZNF567 ZNF577 ZNF578 ZNF583 ZNF597 ZNF599 ZNF607 ZNF623 ZNF667 ZNF675 ZNF678 ZNF679 ZNF680 ZNF699 ZNF701 ZNF726 ZNF727 ZNF728 ZNF75A ZNF766 ZNF790 ZNF793 ZNF805 ZNF816 ZNF816-ZNF321P ZNF829 ZNF841 ZNF880 ZNF99 ZSCAN1 ZSCAN32 ZZEF1
Column: pone.0064954.s008.xls-DHMGs_list-Unnamed_5

Paper: PMC3669213 (part 1 of 3)
